Gene lists read by software from the paper's tables and supplementary files (Rummagene). Names were converted to human gene symbols, whatever the organism studied; row order is not kept.

Genes (10): ATM, BRCA1, BRCA2, CDKN2A, MLH1, MSH6, PALB2, PMS2, STK11, TP53
Column: 12029_2025_Article_1184.nxml-Table_1-Gene

Genes (12): ATM, BRCA1, BRCA2, CDKN2A, EPCAM, MLH1, MSH2, MSH6, PALB2, PMS2, STK11, TP53
Column: 12029_2025_Article_1184.nxml-Table_2-Gene

Paper: PMC11814005
